Paper: PMC8980540
Source: Rummagene, which extracts columns of genes from supplementary tables. Genes are given as human symbols even where the study used another organism, and not in the table's order.

Column: fonc-12-855952.nxml--Abbreviation
Caption: The protein list is filtered based on Unused ProtScore, from our MS results ( **Table 5**)  Major results of the mass spectrometry analysisCATP4HBEPHX1NNTHADHBMAOBDSG1UQCRC1ANXA2HSPA5GATMATP5F1BCALRADH1AACSL1IGHG1UQCRC2UGT1A4CYP2A6SCCPDH
Genes (19): ACSL1 ADH1A ANXA2 ATP5F1B CALR CAT CYP2A6 DSG1 EPHX1 GATM HADHB HSPA5 MAOB NNT P4HB SCCPDH UGT1A4 UQCRC1 UQCRC2
